Paper: PMC8800111
Source: Rummagene, which extracts columns of genes from supplementary tables. Genes are given as human symbols even where the study used another organism, and not in the table's order.

Column: mmc1.docx-0-Gene_s
Caption: Supplemental Figures S1–S3 and Tables S1–S3
Genes (43): ACBD3 ASMTL ATP1A1 ATP1B3 CASP8 CCDC134 CHKA CMC4 CTNNA1 DDX54 ESYT2 FEN1 FRYL GLS H4C1 HIKESHI HMOX2 HNRNPC HSPD1 LENG8 LYRM2 MACROH2A1 MCEE MLKL MPZL1 MRPL37 MRPS16 MRPS2 MYBBP1A PEF1 PLCH1 RFC4 RRM1 SIAE SMC5 STC1 STIL SUCLA2 TMEM115 UBE2S UBE2Z YKT6 ZNF148

Column: mmc1.docx-1-Table_S1_Continued
Caption: Supplemental Figures S1–S3 and Tables S1–S3
Genes (441): AAGAB AASDHPPT ABL1 ABR ACTR5 ADD3 AK3 ALDH18A1 ALDH3A2 AMFR ANAPC2 ANLN ANXA11 AP1M1 AP3S1 API5 APOBEC3C ARAP1 ARFGEF2 ARHGAP12 ARHGEF1 ARID2 ARIH1 ARL6IP1 ARMC1 ASCC1 ATG3 ATP5F1C ATP6V1C1 ATP6V1E1 AURKA BABAM1 BAG5 BAZ1A BAZ1B BRD2 BRD4 BRIX1 BUB1 BZW2 C11orf68 C17orf75 CACYBP CAMSAP1 CANX CAP1 CAP2 CC2D1A CCAR2 CCN1 CCNH CCNK CCNT1 CCT2 CCT3 CCT5 CCT6A CCT7 CCT8 CD55 CDC5L CDCA5 CDK12 CDKN2AIP CERT1 CFAP20 CGGBP1 CHCHD1 CHCHD4 CHD4 CHERP CLPP COA4 COIL COMMD10 COMMD4 COMMD5 COMMD8 COMMD9 COPB2 COPS2 COPS4 COPS6 COPS7B COPZ1 CPD CRNKL1 CUL4B CUX1 D2HGDH DBT DCXR DDX5 DDX55 DEF6 DIABLO DNAJA1 DNAJB12 DNAJC3 DPP7 DPP8 DTYMK EBNA1BP2 ECHDC1 EFEMP1 EIF2D EIF2S2 EIF3K EIF3M EIF4A3 EIF4E2 EMC8 EMD ENG ENGASE ENPP1 EPHA2 ESYT1 EXOSC3 FAM111B FAM114A2 FAM91A1 FASTKD2 FASTKD4 FERMT2 FIBP FLAD1 FOCAD FXR1 GABPA GCLM GGA3 GIT2 GLRX3 GMPS GNA11 GNAI1 GNB1 GOLPH3 GPBP1L1 GPN1 GPT2 GRN GRPEL2 GSK3A GSK3B GSS GSTK1 GTF2I GTSE1 HELLS HGS HNRNPL HNRNPM HSD17B4 HSDL2 IDH3A IFI16 IGF2R ILF2 IMMT INTS10 INTS7 INTS8 IPO13 IRF2BPL ITGA3 ITGAV ITGB1 ITPA KATNA1 KDM1A KDM5C KIF20B KIF2C KIF3B KLHL11 KNOP1 KPNA1 KPNA3 KPNA4 KPNA6 KPNB1 KRI1 KRR1 LAGE3 LAMP2 LCP1 LIG3 LMNB1 LMNB2 LONP1 LYAR LYN LYPLA2 MACO1 MAEA MAK16 MAP2K2 MAPK1 MAPK1IP1L MATR3 MBD1 MBD3 MED20 MELTF MGME1 MIX23 MMAB MMP14 MRM3 MRPL42 MRPL47 MRPL52 MRPS25 MRPS26 MRPS9 MTA1 MTMR9 MYH15 NAPA NCBP1 NCKAP1 NCOA5 NDUFAF4 NECAP2 NECTIN2 NIFK NIP7 NIPBL NMD3 NOB1 NOC2L NOC3L NOL11 NOL8 NOP14 NOP2 NOP56 NPM1 NRP2 NSUN4 NUDC NUDCD3 NUP50 OGFOD2 OGT ORC6 OSBP OSGEP P3H3 PAK1IP1 PARN PARP1 PATL1 PCBP1 PCBP2 PDCD10 PDHX PDIA6 PDSS1 PELP1 PHB1 PHC2 PHF2 PICALM PLEC PLS1 POFUT4 POLE2 POLG2 POLR1B POLR1F POLR2G POLR3F PPP2R1B PPP3CB PPP6R2 PRDX4 PRKAA1 PRKAB1 PRKAR2A PRKCA PROCR PRPF18 PRPF19 PRPF38A PRPF40A PRPF8 PSAP PSMD11 PSMD12 PSMD13 PSMD14 PSMD5 PSMD8 PSME1 PSME3 PSMF1 PTK2 PTPRE PUM3 PWP2 QSOX1 RABGEF1 RAD18 RAI14 RANGAP1 RBBP7 RBM12 RBM14 RBM15 RBM25 RCL1 RCOR3 REEP5 RFC2 RMC1 RMDN3 RMND5A RNASEH2A RNF168 RNH1 ROCK2 RPA1 RPA2 RPA3 RPAP3 RPL10A RPL12 RPL15 RPL18 RPL34 RPL35 RPL38 RPP14 RPRD1B RPS3 RPS4X RRBP1 RRP7A RSL1D1 RSL24D1 RTN3 SAMD1 SAP18 SATB1 SCAF4 SCAMP3 SDAD1 SEC22B SERPINE1 SETD3 SF3A1 SF3A2 SF3A3 SF3B1 SF3B6 SHC1 SIRT2 SLC30A1 SLC39A14 SLC4A2 SLTM SMAP1 SMARCA4 SMARCC1 SMARCC2 SMARCD1 SMC6 SNRNP200 SNU13 SNX1 SNX2 STAM2 STC2 STK24 STRN4 STX7 SUPV3L1 SWAP70 SYMPK TBC1D22A TBCC TCP1 TFB2M TFRC THADA TIMM10B TIPRL TK1 TMEM87A TMX1 TNFAIP1 TNPO1 TOM1L1 TOMM22 TOP2A TOR1AIP2 TPBG TRAF2 TRAP1 TRIM24 TRIM28 TRIM33 TRMT61B TSLIG3A TTC4 TUBA4A U2SURP UBAC1 UBE2J1 UBE2M UBE2O UBE2T UBR4 UBXN4 UFC1 UNC45A USP47 USP9X UTP15 UTP18 UTP3 UTRN VAPB VCL VIM VPS28 VPS4A VPS4B WDR3 XPO4 YME1L1 YTHDF2 ZBTB1 ZCCHC17 ZCRB1 ZFC3H1 ZMYND8 ZWILCH

Column: mmc1.docx-2-Gene_s
Caption: Supplemental Figures S1–S3 and Tables S1–S3
Genes (44): ARFGAP1 ARMC9 CDK5RAP2 CEP192 CEP83 CEP85L CEP97 CNOT7 CTNNBIP1 ECM1 EIF1AD EIF5A2 ENO1 FAM162A GAK GAMT GOLM1 GUK1 HMGB2 IFT22 ING1 IQCB1 ITPRID2 KIAA1143 LSM14B MGRN1 MSI2 PHF14 PNKP PPIA PYCR3 R3HCC1L RAC2 RBCK1 RHEB S100A4 SERPINB7 SH3D19 SHTN1 SNX16 TSEN15 VPS26C WDR87 ZNF143

Column: mmc1.docx-3-Table_S2_Continued
Caption: Supplemental Figures S1–S3 and Tables S1–S3
Genes (419): AACS AAK1 AAMDC AAMP AARS1 ACBD7 ACP1 ACTN4 ACTR6 ACTR8 ADAT3 AK1 AKAP9 AKR1B10 ALDH1L1 ALDOC ALMS1 ANKRD40 ANP32B ANP32E ANXA1 ANXA5 ANXA6 APEH APEX1 ARF5 ARFGAP2 ARHGAP18 ARHGAP31 ARHGDIB ATE1 ATF1 ATOX1 BAD BAIAP2 BANF1 BCKDHA BCL9L BIRC2 BLOC1S2 BOLA1 BRMS1L C12orf57 C15orf40 C19orf25 C5orf22 CALB2 CALCOCO2 CARHSP1 CARMIL1 CASP2 CASP3 CBR1 CBR3 CBX3 CCDC186 CCDC91 CCDC97 CD59 CDA CDKN1B CDKN2C CENPC CENPK CEP170B CETN3 CFAP45 CFDP1 CFL1 CFL2 CHD1 CKS2 CLIC1 CLN5 CMBL CNPY4 COA7 COTL1 COX6B1 CPA4 CRACR2A CREB1 CRIP2 CRK CRKL CROCC CSRP2 CSTA CXXC1 CYCS CZIB DAP DBNL DCAF13 DCP1A DCTN6 DHX36 DIAPH3 DLGAP4 DMD DNAJB2 DNAJC8 DPP3 DTD2 DYRK1A EEF1B2 EEF2K EEFSEC EIF4B EIF4EBP1 EIF4EBP2 EIPR1 ELOB EML3 ERC1 ERCC6L ERI3 ESD EWSR1 FABP6 FAM107B FAM204A FAM3C FBRS FBXO3 FBXO45 FGF1 FKBP1A FKBP3 FKBPL FNBP1L FOXN3 FPGT FSCN1 GEMIN6 GLOD4 GNS GOLIM4 GON4L GPALPP1 GPX1 GRB2 GRIPAP1 GSTM3 GTF2A1 GTF2A2 GTPBP10 HAGH HCLS1 HDGFL3 HEBP2 HEXIM1 HIRIP3 HK2 HLCS HMCES HMGB3 HMGN3 HNRNPUL1 HYI IDS IKBKG IMPDH1 INF2 ING3 INPP1 ITGB1BP1 IVD KBTBD4 KCNAB2 KCTD5 KIAA1671 KNSTRN LAS1L LASP1 LCMT1 LETM2 LIN28B LRBA LRRFIP2 LSM5 LSM6 LTV1 MACF1 MAML1 MANBA MAP1A MAP4 MBLAC1 MCFD2 MEA1 MED28 MEMO1 MIER1 MINDY3 MKLN1 MLST8 MOCS2 MPLKIP MPST MRFAP1 MRPL14 MRPL21 MRPS22 MSN MSRA MTFR1L MTIF2 MTPN MTRF1L MYCBP MYL6B MYO1C MYPN MZT1 NAA50 NAGA NAGLU NAP1L5 NASP NAT1 NAV3 NCAPH NDE1 NDUFAF5 NELFB NENF NFYB NHERF2 NMNAT1 NMT1 NOTCH2 NPEPPS NQO2 NR2C2AP NRDC NSFL1C NSMCE2 NT5C3A NUCB1 NUCKS1 NUDCD2 NUDT1 NUDT2 NUDT3 NUDT5 NUDT9 NUP37 OARD1 OBSL1 OGFR OPTN OSTF1 PA2G4 PAGE1 PAGE5 PCBD2 PCLAF PCNP PCNT PCYT1A PDC PDCD5 PDF PDLIM2 PDXK PEA15 PEBP1 PEX5 PFN2 PGGHG PGP PHF23 PHLDA2 PHPT1 PHRF1 PIN1 PIN4 PIR PKIG PLEKHA5 PLPBP POLE4 POLR2H POP7 PPIA PPIL3 PPM1A PRDM2 PREPL PRMT1 PSMA2 PSMD10 PSMD9 PSMG1 PSMG4 PTGES2 PTMA PTPA PTPN2 PTPRK PUDP PUS1 QSER1 RAB5A RABIF RAD23B RAMAC RASAL2 RBPJ RFK RMI2 RNASEH2C RNF169 RNF187 RNF4 RO60 RP9 RPAIN RPIA RPS17 RPS21 RPS24 RPS28 S100A11 S100A2 S100A3 SAC3D1 SAMHD1 SASH1 SBSN SCOC SCRN1 SCRN2 SCYL2 SDCCAG8 SDF2 SDHAF3 SEC24B SEPTIN11 SEPTIN8 SERGEF SERPINB6 SGTB SH3BGRL SH3BGRL3 SH3BP5L SHANK2 SHMT1 SLBP SLC38A10 SLC4A1AP SLIRP SLX9 SMARCE1 SNX11 SORBS1 SORBS3 SPP1 SRP14 SRP19 SRP9 SRSF2 SSB SSU72 STMN1 STUB1 STX1A STXBP5 SUMO1 SUMO2 SVBP SYNJ2 TACC2 TALDO1 TBCA TCEA1 TEX11 TGM2 THYN1 TIPIN TNIP1 TNRC6C TOLLIP TPK1 TPPP TPT1 TRIM47 TRIP12 TRMT5 TSC22D1 TSR2 TTC9C TUFM TUT1 TXNDC17 TXNRD1 UBE2A UBE2B UBXN1 UROS UTP6 VPS29 WASHC2C WDR20 WDR44 WDR46 WDR6 WIPF2 WNK1 WRAP73 XPA YWHAQ YY1 ZFAND2B ZFP64 ZFYVE19 ZMYM3 ZRANB2

Column: mmc1.docx-4-Name
Caption: Supplemental Figures S1–S3 and Tables S1–S3
Genes (11): BCL6 CISH DHFR GAPDH ICAM1 JUNB MCL1 SOCS3 STAT3 TNFRSF1A UGCG
